Gene lists read by software from the paper's tables and supplementary files (Rummagene). Names were converted to human gene symbols, whatever the organism studied; row order is not kept.

Genes (5): DIRAS1 MICA DHRS13 GRIN2B L1CAM
Column: fgene-13-991706.nxml--Gene
Caption: DIRAS1, LICAM, and SLC9A3R2, and decreases dead risk when analyzed S100B, MICA, and DIRAS1 (**Table 2**)  Multivariate Cox Regression Analysis including clinical variablesDFSRadiation_therapyDHRS13DIRAS1ERAL1GRIN2BL1CAMPBX2PRTFDC1Pathologic_stageS100BSLC9A3R2Expr_quantTNXBOSIL22RA2MICA

Genes (13): L1CAM MID1 PRTFDC1 DIRAS1 ERAL1 MICA DHRS13 S100B IL22RA2 GRIN2B NHERF2 PBX2 TNXB
Column: fgene-13-991706.nxml--Survival_type

Paper: PMC9634254
